Paper: PMC11226788
Gene lists read by software from the paper's tables and supplementary files (Rummagene). Names were converted to human gene symbols, whatever the organism studied; row order is not kept.

Column: msae108.nxml-Table_2-Gene
Genes (8): SLC22A15, INPP4B, MGAM2, THNSL2, MTPN, MSRB3, MGAM, EFCAB5
